Paper: PMC12741608
Gene lists read by software from the paper's tables and supplementary files (Rummagene). Names were converted to human gene symbols, whatever the organism studied; row order is not kept.

Column: JOCD-25-e70627.nxml-TABLE_1-Gene
Genes (14): BMP6, COL4A1, COL4A2, COL4A3, DCN, FN1, GDF6, ITGB3, ITGB5, LTBP1, MMP1, MMP3, SMAD3, TGFBR2

Column: JOCD-25-e70627-s001.docx-0-Gene
Genes (5): COL4A1, COL4A3, FN1, SMAD3, TGFBR2
